Source: Rummagene, which extracts columns of genes from supplementary tables. Genes are given as human symbols even where the study used another organism, and not in the table's order.

Genes (11): HLA-A, HLA-B, HLA-C, HLA-DPA1, HLA-DPB1, HLA-DQA1, HLA-DQB1, HLA-DRB1, HLA-DRB3, HLA-DRB4, HLA-DRB5
Column: DataSheet1.docx-1-Locus

Paper: PMC12129760
